Gene lists read by software from the paper's tables and supplementary files (Rummagene). Names were converted to human gene symbols, whatever the organism studied; row order is not kept.

Genes (208): COL5A2, CLC, RGS1, COL15A1, FGFBP2, SDC4, TMEM71, SDC2, TOP2A, RBM24, ATP8B1, COL4A1, CYP4Z1, PLAC8, PRKCB, FNBP1L, COL4A2, TREM1, SFRP2, SLITRK6, NFIB, SNCA, IL18RAP, PF4, CALD1, GPNMB, BCL11B, CLEC12A, MXRA5, MYO1F, CDH11, THBS1, KCNJ15, RIPOR2, TCIM, GNLY, PERP, AZGP1, SLC11A1, ESR1, HAL, PLS3, FABP4, HBQ1, RGS5, GSTM3, ENAH, SLC4A1, KITLG, LGALS3BP, DSP, EMP1, CNN3, CDH1, ERBB3, SLA, JAML, EFHD1, LILRB2, COL11A1, BIN2, TJP1, CDA, LUM, PARD6B, PADI4, NEBL, ANTXR1, AHSP, MS4A1, CXCR2, TBX3, RGS18, MYO6, NCF4, CTHRC1, SLC2A10, NR2F2, MBP, AGR3, IL1R2, LAPTM4B, CLIC6, EVI2B, POSTN, PKIB, SULF1, FOLR3, TMEM154, COL12A1, IKZF1, PTPRF, TACSTD2, PLOD2, HSPB8, EPCAM, MGAM, DDX3Y, CCN1, CMTM2, CD247, CXCL14, CPE, PDZK1, CFP, SELENOP, LST1, CA12, PI15, LILRA2, MUCL1, DMTN, ITK, SIRPB1, TRIM58, BANK1, ITGB2, FCER1A, TNFRSF10C, P2RY13, TOM1L1, DPEP2, SLC25A37, ESRP1, IRX3, PRF1, EPB42, RPS4Y1, CRISP3, TYRP1, IRAG2, MME, CR1, KCTD3, TOX3, C5AR1, TLR8, HCK, TFAP2A, LYN, ARHGAP9, FPR2, VNN2, DCLK1, FGR, DEFA3, CKS2, S100A12, CREB5, CCR2, SYT1, NKG7, TANC1, SCD, MAL2, ARHGAP29, CYTIP, RAC2, IL6R, RASSF2, ADIRF, DCN, NCF2, TUBB1, HEMGN, AQP9, SESN3, TAGAP, DEFA1, CORO1A, CLEC4E, FGL2, TCEAL9, FYB1, EIF1AY, CSF3R, C16orf54, FERMT2, APOD, CCND1, TIMP3, FCN1, COL6A3, CRISPLD1, SCUBE2, LRP11, CD37, IL7R, CA1, CPB1, ADGRE2, PPBP, VSIR, SPARCL1, MPEG1, ZWINT, APOBEC3A, ADGRE3, SCGB2A2, SPP1, TESC, PTPRC, NFE2, SCML4, HSPA2, TM4SF1, DDAH1, CD24
Column: pone.0027156.s007.xls-GeneListing_Blood_Breast-Table_S3
Caption: specific for blood specific genes (BANK1, BCL11B), breast specific genes (ERBB3, CA12, CCND1, ESR1) (**Table S3**)  Gene Annotation for blood vs. breast, liver vs. kidney and liver vs. brain experiments. (XLS)  Click here for additional data file

Paper: PMC3217948
